Paper: PMC5817780
Gene lists read by software from the paper's tables and supplementary files (Rummagene). Names were converted to human gene symbols, whatever the organism studied; row order is not kept.

Column: tpmd170365.nxml--Unnamed_0
Caption: controls, no satisfactory model was obtained (R2 = 0.040, F =1.03, P = 0.38) (**Table 3**)  Multivariate multiple regression analysis of relationship between cytokines and direct biomarkers of microbial translocationTNF-αLPS16S rRNATLRLIL-6IL-10IL-4IL-2
Genes (5): IRF6 IL2 IL10 IL4 IL6
